Source: Rummagene, which extracts columns of genes from supplementary tables. Genes are given as human symbols even where the study used another organism, and not in the table's order.

Genes (11): AP3B1, SNX6, TBC1D23, SNX2, CLINT1, SAR1A, TANC1, PTPN1, BRCC3, CISD2, HSPA6
Column: CAS-115-1196-s003.docx-1-Gene_names

Genes (172): HSPD1, SCAMP1, OCLN, GPR50, EIF4G1, SNX2, CCT8, ANKLE2, BET1L, CDKAL1, XRN1, SLC12A2, ATG3, H1-3, MARCKS, FLNA, ILF3, RPL9, AHCYL1, RPS6, EEF2, GIGYF2, AGFG1, NUP153, SEC24A, VAPB, PPIB, LRBA, EIF4G2, MAP4, TMEM115, TAGLN2, ECPAS, FASTKD4, GOLGA3, SCRIB, TEP1, GPRC5C, JPH1, EIF5, NUDCD3, CHD4, EMC7, AIP, EIF4B, ZFYVE16, PDLIM5, EIF5AL1, NFXL1, PCNA, NUCLEOLIN, C11orf58, HCFC1, SLITRK5, CKAP2, EPB41L3, VCPIP1, KTN1, PGAM4, PFN1, LSR, PRCC, GORASP2, TOP3B, RPLP0, SEPTIN7, ANKRD62, GTF3A, PKM, ARFGAP1, CTNNA1, VIM, LRCH3, MAVS, FERMT2, HSP90AA1, SUGP2, SNAP23, NDRG1, SAFB, PDLIM1, NUMB, SCAF11, SLC30A1, CCNB1, SPTAN1, HSP90B1, SPAG9, EFNB2, CACYBP, ESYT1, MINK1, FAM50B, RPS14, STXBP3, CALD1, PHACTR4, ACTB, DBNL, TTC9C, SCFD1, PCBP1, MAPRE1, TLN1, EPB41L2, RAI14, YKT6, NRBF2, RAB11FIP1, PRDX1, SSR1, TANC1, OCRL, UBA52, GPRIN1, AHNAK, GOLGA5, ZDHHC5, TKT, FLT3, LDHB, STIM1, ADD3, RBM17, TMPO, NF1, HNRNPM, ERBIN, TUBB4A, BET1, ATP6V1A, STX4, COPB1, U2SURP, SPART, CCT4, WASF2, HSPA9, UBXN4, GTF2I, C2CD2L, MCCC1, TES, EEF1A1, ALDH3A1, HELZ, HNRNPA1L2, PCCA, ZC3HAV1, UPF1, NEFM, HNRNPA2B1, PTPN13, H1-2, CNOT8, SEPTIN9, CDKN2AIP, VAPA, MTDH, EPB41, AMOT, DSG2, PPP1R13B, SEC61B, RNASEH2A, NCAPH, PDLIM7, H2AC20, HNRNPU, NUDC, USP10, TUBA1A
Column: CAS-115-1196-s005.xlsx-WT-Unnamed_19

Genes (202): HCFC1, SYNRG, CACYBP, GOLGA3, USP10, FHL1, RBM14, EIF5, TEP1, PDLIM7, HNRNPA2B1, PPP1R13B, PDLIM5, NUDCD3, H1-3, C2CD2L, ZC3HAV1, SCFD1, PKM, TOP3B, OSBPL8, CCNB1, EPB41L3, TKT, ILF3, ATG3, TNIK, RPLP0, UBXN4, RNASEH2A, CALD1, SNAP23, ACTB, UBA52, H1-2, GIGYF2, PPIB, ANKRD62, CTTN, TMEM115, ZFYVE16, NUP153, RDX, CHD4, SUGP2, MAP4, AMOT, FLNA, PRDX1, KTN1, GPATCH4, NUDC, FLT3, ERBIN, SLC4A7, MAPRE1, ACACA, OCLN, H2AC20, VIM, ESYT1, CTNNA1, VCPIP1, SEC61B, LRCH3, TES, NF1, PFN1, DCP1A, DBNL, FYN, SEC24A, XRN1, PRCC, FERMT2, DSG2, SEPTIN7, NEFM, COPB1, BET1L, ARFGAP1, MCCC1, TMPO, SCAF11, FASTKD4, CHORDC1, EPB41, PCCA, SLC16A1, AFDN, SLC30A1, CNOT8, PTPN13, GTF2I, RAI14, SNX2, MARCKS, ADD3, PGAM4, SPAG9, GTF3A, HSPD1, HNRNPU, GPRC5C, CKAP2, NDRG1, REXO4, SNRNP200, RAD23A, SEPTIN9, TUBA1A, MAVS, AHCYL1, VAPB, MINK1, EIF4G1, STIM1, HSPA1A, JPH1, SNCA, STX4, CHMP2B, HELZ, EEF1A1, NUCLEOLIN, CCT6A, VAPA, AHNAK, GOLGA5, NRBF2, TANC1, HNRNPM, SPTAN1, CEP170, SCRIB, FAM50B, HSP90AA1, ANKLE2, CCT4, SPART, ATP6V1A, STXBP3, EPB41L2, SSR1, HSPA9, H3-4, CHMP1A, AIP, MTDH, DOCK7, CDKN2AIP, SCAMP1, WASF2, PHACTR4, RAB11FIP1, RPS14, CC2D1A, LRBA, TUBB4A, NUMB, HNRNPA1L2, H2AC25, ZDHHC5, PCNA, GPRIN1, EMC7, LDHB, CCT8, SLITRK5, EIF4B, RBM17, UPF1, PDXDC1, EEF2, OCRL, TTC9C, EIF5AL1, ECPAS, LSR, SLC12A2, GORASP2, FIP1L1, EFNB2, EIF4G2, PDLIM1, BET1, SAFB, YKT6, RPS6, CDKAL1, TAGLN2, DPYSL2, TLN1, HSP90B1, NCAPH, ALDH3A1, NFXL1, TAF15, PCBP1, GPR50, AGFG1, U2SURP
Column: CAS-115-1196-s005.xlsx-WT-Unnamed_20

Genes (56): STX5, ANKRD62, VAPA, VIM, HSP90AA1, UBXN4, CDKN2AIP, GTF2I, SCRIB, AGFG1, CLINT1, HNRNPM, SDK1, PDLIM5, MAP4, HELZ, ZFYVE16, EIF4G1, USP10, DDX46, AP3B1, TMC3, PDLIM1, HCFC1, CHD4, ATXN2L, ERCC4, COPB1, KIT, XRN1, NEFM, POTEF, TES, VAPB, AIP, MTDH, EPB41, SPART, ATP6V1A, SPAG9, GOLGA3, TBC1D23, HSPA6, PCCA, TMEM115, FERMT2, AMOT, GIGYF2, EIF5, CCT8, BRCC3, TAGLN2, NUDC, JPH1, EIF4G2, OCLN
Column: CAS-115-1196-s005.xlsx-ITD-Unnamed_19

Genes (66): ZYX, CDKN2AIP, CCT8, TAGLN2, ZFYVE16, OCLN, TMC3, GTF2I, NUDC, XRN1, OSBPL8, HNRNPM, GOLGA3, COPB1, ERCC4, EIF4G2, CTTN, FERMT2, SCRIB, KIT, USP10, VAPB, ACACA, AFDN, POTEF, CHD4, BRCC3, DDX46, GIGYF2, TBC1D23, MTDH, VAPA, HSP90AA1, UBXN4, ATP6V1A, MAP4, AIP, ANKRD62, HSPA6, CLINT1, PDLIM1, FIP1L1, SPAG9, FHL1, SNCA, SDK1, HCFC1, JPH1, STX5, AP3B1, EIF4G1, VIM, AMOT, TES, SPART, NEFM, EPB41, TAF15, HELZ, EIF5, PCCA, AGFG1, CEP170, ATXN2L, PDLIM5, TMEM115
Column: CAS-115-1196-s005.xlsx-ITD-Unnamed_20

Genes (67): EIF4B, AIP, ANXA1, C11orf58, CCT8, SSR1, HSP90AA1, FLT3, SCRIB, FERMT2, IFT140, TES, PCCA, SAR1A, SUGP2, VAPA, AGFG1, NEFM, HNRNPM, EPB41L2, ARFGAP1, VAPB, SPAG9, ANKLE2, CDKN2AIP, USP10, USP38, GOLGA3, GRK3, CACYBP, SPART, VIM, TMEM115, KTN1, STX5, CDC73, CTNNA1, EIF4G1, MTDH, CHD4, DHCR7, TAGLN2, UBXN4, SNX6, TMPO, SEC61B, GIGYF2, MAP4, ATXN2L, ZFYVE16, SNX2, XRN1, CISD2, SNAP29, EIF4G2, ATG3, ZC3HAV1, PAK1, GTF2I, HCFC1, YKT6, ATP6V1A, HSPA6, ZNF281, FAM50B, PTPN1, EIF5
Column: CAS-115-1196-s005.xlsx-TKD-Unnamed_19

Genes (78): SCRIB, SNCA, SEC61B, USP38, CTNNA1, FAM50B, CHD4, TES, FHL1, ATG3, GRK3, HCFC1, GOLGA3, AIP, AFDN, ATP6V1A, CDKN2AIP, CISD2, CDC73, SNX6, ATXN2L, SYNRG, TAF15, EIF4B, KTN1, AGFG1, ANKLE2, FIP1L1, HSPA6, CEP170, TMEM115, CACYBP, ABCC6, XRN1, ACACA, ZC3HAV1, STX5, GTF2I, UBXN4, SUGP2, ANXA1, GIGYF2, IFT140, EPB41L2, VAPA, VIM, DHCR7, EIF4G1, ARFGAP1, CCT8, CTTN, TAGLN2, SNX2, NEFM, RDX, SPAG9, ZFYVE16, SNAP29, ZNF281, SPART, SAR1A, PCCA, EIF4G2, RBM14, USP10, TMPO, MTDH, FERMT2, VAPB, YKT6, MAP4, PAK1, EIF5, FLT3, HNRNPM, SSR1, HSP90AA1, PTPN1
Column: CAS-115-1196-s005.xlsx-TKD-Unnamed_20

Paper: PMC11007003
